Paper: PMC10352845
Gene lists read by software from the paper's tables and supplementary files (Rummagene). Names were converted to human gene symbols, whatever the organism studied; row order is not kept.

Column: fonc-13-1189350.pdf-7-Gene
Genes (6): PEBP1, ESR1, GAPDH, SNAI1, RELA, NME1
